Paper: PMC7913108
Gene lists read by software from the paper's tables and supplementary files (Rummagene). Names were converted to human gene symbols, whatever the organism studied; row order is not kept.

Column: diagnostics-11-00219.nxml--Gene_Symbol
Caption: ability (Figure 2B). The regression coefficient of each gene was calculated and shown in **Table 3**  7 ferroptosis-related prognostic genes obtained from LASSO Cox regression modelSTEAP3MAP1LC3CITGA6HMOX1CD44ALOX12AIFM2/FSP1
Genes (6): ALOX12, CD44, HMOX1, ITGA6, MAP1LC3C, STEAP3
